Paper: PMC11824705
Source: Rummagene, which extracts columns of genes from supplementary tables. Genes are given as human symbols even where the study used another organism, and not in the table's order.

Column: BMRI2025-5538575.nxml-Table_3-Gene_symbol
Genes (10): CA1 CD177 CST1 CST2 FOXQ1 GCG MMP7 REG1A SST THBS2

Column: 5538575.f1.pdf-3-CENPN
Genes (43): ABLIM2 AJUBA ATAD2 CDC25A CEP55 CFI CHEK1 CKAP2 CPZ CTPS1 DGAT2 F2RL2 FADS2 FAM89A FNDC1 FSCN1 GPT2 HKDC1 IGFBP5 IL17RD KRT17 LHFPL7 MMP12 MYC MYEOV NNMT PDCD2L PRUNE2 RAD54B S100P SAA2 SALL4 SAPCD2 SLC29A1 SPON2 SULT2B1 TG TGFBI THY1 TPD52L1 TRIP13 TTLL10 UBTD1

Column: 5538575.f1.pdf-4-MCAM
Genes (45): ACSL6 ANGPT2 ASCL2 AUNIP AZGP1 BUB1 C4BPB CDCA5 CEP15 CHAC1 CMSS1 DACH1 DCUN1D5 EDNRA FANCB FOXS1 G0S2 GINS1 GINS4 GREM1 GUCA1B HS6ST2 IER3 IFI44L IL1A IQGAP3 KIF2C MYC NR4A2 ORC6 PFDN4 PHGDH PLAAT3 PLEKHS1 PMAIP1 PYCR1 RGS16 SCD SELE SLC35D3 SMOX STRIP2 TGIF2 TIMP1 TNFSF15

Column: 5538575.f1.pdf-5-AZGP1
Genes (46): ANOS1 BMP7 BRCA1 CDCA3 CDH11 CENPF CENPW CIT CITED4 CKS2 CTSV DBNDD1 DDX10 ELOVL5 EREG FANCD2 GNG4 GPX8 HAPLN3 HJURP HTRA3 IER5L IFITM1 KLF7 LMTK3 LOXL2 LRATD2 LY6E MAD2L1 MAP3K20 MELK MET OTX1 PF4 PLXNA1 POU2AF2 PRSS22 RUMY4 S100A12 SBSPON SKA3 TBC1D16 TRNP1 TTK UBE2T ULBP3

Column: 5538575.f1.pdf-7-DDX21
Genes (42): ATRIP BIRC5 CACNG1 CBX3 CCN4 CD93 CENPI COL1A2 CSE1L DCDC2 DHCR7 DNAH14 DSN1 EDNRA ETV4 GALNT6 GTF2IRD1 HMMR IER3 KIF23 KNL1 KRT80 LAPTM4B LOX LY6G6D MAP3K20 MGP MMP11 NMB NOTCH3 NR4A1 OR12D3 PMEPA1 PSRC1 PTRH1 PXDN RGS16 SIK1 TM4SF1 TOMM34 URB2 ZNRF3

Column: 5538575.f1.pdf-8-COL6A3
Genes (45): BCL2A1 CDC45 CDK1 CDKN3 CEBPB CEP164 CFAP92 CRABP2 CREM CRIPTO CSE1L DIAPH3 DUSP14 ESCO2 FADS1 FMO3 GPR4 GRHL1 GTPBP4 HAUS7 HCAR3 HYAL3 IGF2 KCNJ14 KIFC1 LMBR1 NEBL OIP5 OTUD6B PARD6A PARPBP POGLUT2 POGLUT3 PUS7 RDH10 RNF183 RUMY1 SNAI1 SPINDOC TCFL5 TEX30 TFPI2 TGM2 TIPIN WNT5A

Column: 5538575.f1.pdf-12-PRKDC
Genes (43): ABCB6 ANP32E ANXA3 ARHGEF19 ATF3 BNIP3 CCL3 CDCA7 CDK2 CENPH CENPP CFAP97 CKS1B COL3A1 DEPDC1 DSC3 ETV7 GRB10 HDIP1 IGF2 IRAK1 KLHL21 LAPTM4B LGR5 MORC4 NAMPT NCOA7 NEBL PPIL1 PRC1 PSAT1 RAD23B RFC3 SLC2A8 SORD SPTBN2 SUV39H1 SYN1 TCF19 THEM6 TPM2 UBE2H ULBP2

Column: 5538575.f1.pdf-15-MTHFD2
Genes (45): AASDHPPT ADISSP ANTXR1 ARID3A ASB6 CLCN1 DACH1 DNAH14 DYSF ELOC ENTR1 FEN1 GJB3 GPR19 IGFBP7 IMPDH1 INTS13 KIF20A KIF23 KYNU LMCD1 METTL1 MND1 MRPL50 MRPS17 NACC2 NEK2 NPRL3 PDCD5 PDRG1 PIR POC1A PRXL2C QTRT2 RECQL RHEB RND1 SPNS2 THBD TICRR TPD52L2 WDR3 WDR43 WDR90 ZP3

Column: 5538575.f1.pdf-17-HIST1H3I
Genes (44): ACOT9 ANXA1 ARHGEF10 BACE2 BMP7 BORA CCDC34 CCL3L3 CDK5RAP1 CXCL5 FBXO5 GGCT GPATCH4 HROB KDR LACTB2 LAGE3 LIN9 LMNB2 MCM6 MEST MKI67 MME MSANTD4 MSH2 NCF2 NUDT1 NUF2 NUP35 ODC1 PSMA7 PSPH PTTG2 PXDN RGS1 RPA3 RRP9 SLBP SLC5A6 TLCD3A TMEM237 ZFTA ZNF280A ZNF696

Column: 5538575.f1.pdf-20-PPIH
Genes (45): ADCY3 ADRM1 AGMAT AMIGO2 CALU CCT2 CCT4 CDC25B CFAP157 CHEK2 CKAP2 CSPG4 DCAF13 DCLRE1A DUSP4 EIF4EBP1 ERF FAM91A1 FGFRL1 GLO1 HMGB3 HOXA11 HROB IFITM2 ITGB1BP1 LRRC73 NAA38 NDE1 NOP2 PPA1 PTS RHEB RNF43 SAV1 STIP1 TAGLN TCOF1 TEAD2 TMEM74B TMPO TONSL TROAP VRK1 VWA2 WDHD1

Column: 5538575.f1.pdf-21-HELLS
Genes (46): AGTRAP ATP6V1E2 CENPQ COPRS CTSH DENND5A DNAJA1 DNMT1 DPY19L1 EPHA2 EPSTI1 EXO1 EXOSC3 FUOM G6PC3 GNG11 GPR157 HMGA1 IFFO2 KLHL5 LGALS1 MAGOH MAPRE1 MTERF3 NAA11 NME1 NOLC1 NOPCHAP1 NT5C3B OAS3 PGM2 PLOD1 POLD2 PRPS1L1 PTPN12 RAI14 RAP2A REXO2 RHOB SLX9 SNRPF SPAG5 SSB STIMATE ZDHHC9 ZPR1

Column: 5538575.f1.pdf-22-CDC25C
Genes (46): BYSL CDADC1 CEP78 CNN2 CYRIB E2F3 ELMO2 FAM24B GDF11 GTF2F2 GTSE1 HACD3 HMGB3 HSPD1 LSAMP MCM7 MSH2 MYO1B NDUFAF6 NPEPL1 NSMCE1 ODF2 PAM16 PDP1 PFDN2 PHF13 PIERCE1 PLEKHA4 PODXL POGLUT3 PRDX1 PTHLH RFC2 SKP2 SPDL1 SRD5A1 STK3 TIMM8A TOP1MT TTYH3 UCHL5 VIP WBP4 WDR3 WFDC1 ZNRF3

Column: 5538575.f1.pdf-23-VWA1
Genes (44): ACACA ANTXR1 AP1S3 CAMTA1 CCL4 CD300E CDC7 CDK5RAP1 CEP164 CH25H COL4A2 CXorf38 DDX20 ELOVL5 ENO1 EXOSC5 FANCD2 FOXM1 HABP4 HSPE1 LRRC46 METTL5 NAA10 NOP16 NR4A2 NUP107 PAK1IP1 PCID2 PJA1 RAB5IF RBL1 RSRC1 SET SIGMAR1 SLC3A2 SNRPG SSBP1 STIL TGS1 UBE2S USP27X UTP14A VCAN ZNF485

Column: 5538575.f1.pdf-25-ZNF259P1
Genes (46): ACTL10 ADISSP AHR CDK5 CDR2 CEACAM6 CHEK2 CSTF1 DEF8 DTL E2F6 EEF1AKMT1 FILIP1L GLIS2 GRB10 H1-5 H2AX H3C2 IFT54 KIAA1958 MCM4 METTL21A MTFR1 NOL6 NSMF NUAK1 PEDS1 PFKFB3 PIEZO1 PODXL2 POLR1D POLR3E POP1 PRR3 RELT RRP1B RSL24D1 SINHCAF SMARCC1 SNAPC4 SNRPE TEAD4 TUBG1 VARS1 XPO5 ZNF511

Column: 5538575.f1.pdf-27-FBXO15
Genes (44): ARPC5L CCT3 CD55 COL9A3 DHFR E2F5 EIF1AY FOXK1 H3C8 H4C13 MKI67 MRPL36 MTAP NDUFAF2 NINL NTAQ1 NUP155 PA2G4 PAAF1 PAICS PCDH12 PFKM PIBF1 POLA2 POLR2K PRPF40A PRPS1 PSMG3 PYCR3 RCN1 RLIG1 SF3B3 SHLD1 SNRPG STRAP TCF20 TGIF1 TPM4 TRAF5 TRMT6 UGGT2 USP28 XPOT ZBTB12

Column: 5538575.f1.pdf-28-UBA2
Genes (43): ARHGEF39 BUD23 BZW2 CCNI2 CHLSN DHFR EMC8 ENTREP3 FUT1 GDPD5 GFUS GLA HM13 KAT2A MAK16 MKLN1 NANOS3 NME4 NTHL1 NUP37 OLA1 PALB2 PDXK PLCB4 PNO1 PODXL2 POLE3 POLR3H POT1 RAB31 RAN RBBP8 RBIS RFC4 RPF2 SMS SNCAIP SSX2IP TGM2 UBALD1 UMPS UTP11 YAP1

Column: 5538575.f1.pdf-31-IKBIP
Genes (46): ACSL1 AGO2 ARMC10 ATR BRAT1 C1QTNF5 CENPM COL5A1 COLGALT1 CYB5R2 EIF3B GABPB1 HM13 HSP90AB1 LATS2 LYPLA1 MAGED2 MCM2 MME MOCOS MYBBP1A NICOL1 NOP58 NR0B2 P3H4 PAFAH1B2 PKP4 PLOD1 POMGNT2 PTPN11 RHOBTB1 RILPL2 RLIM SKA2 SLX9 SNRPA1 SNRPE SNRPG SOD2 SSB SYDE1 TUBG2 TXNL4B VMP1 ZCCHC4 ZYX

Column: 5538575.f1.pdf-34-RPL28
Genes (44): ABHD17B CCDC85B CHAC1 DOLK EFCAB11 EIF2B3 ENY2 FKBP14 FKTN FLT1 GABRE GRAMD1A HDGF HMSD HSD17B7 ITGA5 ITGAV KATNB1 KIF12 LAP3 LRP11 MAP1A NSMCE2 PA2G4 PAAF1 PCNA PDLIM7 PHTF1 POLR1C PRIM1 PRMT1 PSME4 RGS3 RNF24 SACK1H SLC31A1 SNRPE SRPK1 STMN1 TBCD TTI1 UXS1 WDR12 WDR36

Column: 5538575.f1.pdf-45-STXBP6
Genes (44): AGRN BID CCDC137 CDK5 CEP250 CEP295 CKLF CLCN5 CNPY3 CNTNAP3 COA7 DNTTIP2 EEFSEC FAM86B2 FHL2 FZD4 GADD45B GSTP1 HEATR3 KLHL35 LAMP2 LDHA LRRC10B MALSU1 NABP2 NEK4 NOP14 PKMYT1 PTMA PXYLP1 RAE1 RARS1 RBMX2 RGL2 SLC2A4RG SLX9 SMC4 ST7 TAP1 TCF7 TRIM65 TSR1 UBQLN4 USP6NL

Column: 5538575.f1.pdf-50-ACTA2
Genes (45): ABCE1 ANP32E AP1S1 ASCC1 ATP2B3 CBX8 CCDC71L CCR1 CD248 CDC123 CDC26 CERCAM CLEC2D DNAH11 DNAJB6 EEF2KMT ENKD1 FDPS FERMT1 GPCPD1 GTF2H5 HAUS5 HSPA8 ICE1 LRRC14 M6PR METTL13 MTHFD1 MXRA8 NFS1 NMRAL1 NUP42 PAEP PDZK1IP1 PPM1G PTBP3 RAB35 RPP40 SIKE1 SRSF7 STEEP1 SVBP TAF12 WDR45B ZZZ3

Column: 5538575.f1.pdf-52-CDR1
Genes (46): ABCE1 ANAPC1 ANAPC13 ANKRD13B CARD14 CCDC167 CCDC59 CLPB COL4A1 DNAAF5 DUSP23 FUS GYG1 H4C8 H4C9 HSPA4 LDAH LLPH LSM14B MRPL48 MRPS15 MSTO1 NELFE NUDT4 NUP43 NUP85 PDCD2 PLAGL2 PLXNB1 PMS1 PSMD2 PUS1 RINT1 RPL27 SLC25A15 SPRY4 SS18L1 STAT5A SUMO1 TAMM41 TIMM8B TRAF2 TUBA1A TUBB XRCC5 ZNF417

Column: 5538575.f1.pdf-53-MRPL20
Genes (45): ANP32E BAZ1B C2CD2 CAMSAP1 CAV1 CFAP68 CNOT10 CPXM1 DAP3 E4F1 FANCL FBXL4 FCHO1 FXYD5 GNL3L GUK1 HAUS2 IFT38 IPO7 LSM10 METTL8 MRPL52 MRPL9 MTPAP NDUFAF7 NOB1 NPM1 PROSER1 PSMA1 PSMD10 QTGAL R3HDM1 RASSF1 RBMXL1 RPS21 SKIC2 SLC11A2 SMYD5 SRF TIMM17B TRAF2 USP39 WDR74 ZEB1 ZNF551

Column: 5538575.f1.pdf-59-STYX
Genes (46): ABHD11 ADAM15 BCCIP BORCS5 CFAP298 COPS9 CTPS2 DFFA DHX34 EIF4A1 EIPR1 EXO5 EYA3 FUNDC2 GTF3C4 IFI27L2 IFTAP MACROD1 MIPEP MRPL30 NCKAP1 NONO NREP NUBP1 OGFOD1 PHC2 PHF14 PKM PPME1 PQBP1 PSMD1 PSMD7 RAD23A RCN2 REEP6 RPL21 RTKN SEPHS1 SNRPB STUB1 SUMO2 SURF2 TMEM204 VASH2 WRAP73 ZNG1E

Column: 5538575.f1.pdf-71-LGALS9
Genes (43): AAK1 ACADM ACR ACSS2 ADRB2 ANTXR2 APOL4 ATP23 BMP2K CAMK4 CCDC144A CCDC81 CDC42EP5 CGN CIRBP CNST CPQ CRACR2A CRAT DOCK5 FGD4 KIAA1671 LGALSL LIMK2 LRCH3 LTBP4 MDM2 MTMR10 NAIP NDRG2 NLRP1 NPY OPN3 OSBPL7 PEX26 PNPO SEL1L SPECC1L STX19 TEX9 TLCD2 WNK4 ZBTB20

Column: 5538575.f1.pdf-75-CTC1
Genes (45): ACSM6 ADHFE1 ALDH6A1 AMY1C ANKRD12 APOBEC3C CACNB2 CHAD CYP4V2 DHRS1 ECI2 EXOC3L4 FAS FBXL17 FOXO1 HLA-DOA HLA-DRB1 HNF1B HRH3 INSR INTS6L KLRC4 LEAP2 MEIS1 MFAP4 MUC3A MUC4 NBPF10 NRIP1 PACSIN2 PPM1L RELL1 RETN RHOU RNASE4 SEC31B SLAMF1 STRADB TLN2 TM6SF2 TNXB ULK3 VLDLR ZNF483 ZNF575

Column: 5538575.f1.pdf-78-CCNG1
Genes (43): ABCC3 AGFG2 AMY1C ARHGAP15 AVIL CCDC152 CCL14 CD27 CLYBL CRIP1 CSF1 CYTIP DOCK8 ENHO HVCN1 IL10RB ITGAL LRRC19 MAML3 MAPK10 MAVS MEI1 MINDY1 MOB3B MS4A14 MYZAP NBPF1 PAG1 PDE4D PDE4DIP PDK4 PRDX6 PRKAR2B PRSS12 RASGRP3 SLC22A5 SPATA24 STBD1 TARP TLR9 TRAF3IP2 ZNF169 ZSCAN30

Column: 5538575.f1.pdf-80-na
Genes (41): ADAMTSL1 AHNAK ANKRD36 ANKRD40CL APOBEC3F APPL2 ASAP3 ATOSA ATP10B C1QB C1orf210 CIDEB CLIC5 COX6B2 DGLUCY EPCIP FBLIM1 FCMR GCNT2 GNPTAB GSN HOXD8 IKZF1 KIF16B MIER3 MUSK NIPAL1 NIPAL2 NPTN P2RX4 PPARGC1B RBM47 RGS9 RHBDL2 SLC39A5 SLC41A2 SYCP3 TBC1D10C TCL1A TCP11L1 TRANK1

Column: 5538575.f1.pdf-88-SEMA4G
Genes (44): A1CF ABAT ABCA5 AKNA ANK3 APOBR CCDC144A CCR2 CD36 CHN2 DHRS11 ENDOD1 ESR2 FABP1 FCRL2 FCRL5 FFAR4 FRMD1 FXYD3 GARIN5B GDPD2 GLP2R IGF1 INTS6L ITM2A IZUMO2 KLK15 MMP28 NEDD4L NLGN1 NRAP PDCD4 PLAC8 SCGN SETBP1 SLC36A1 SMPD1 SOSTDC1 SSBP2 STAB1 SYNPO2 TARP TRANK1 UGT1A8

Column: 5538575.f1.pdf-92-NEDD4L
Genes (36): ABI3BP ADH6 AKAP5 ATP13A4 ATP2A3 C2orf72 CCL28 CDKN2B CHL1 FOXP2 HPGDS ITM2C KCNMA1 MT1E MT1H MT1X MYH15 MZB1 NEDD4L NHERF4 OTOP2 PAPPA2 PCSK6 PNLIPRP2 REP15 RIMKLA SAMD13 SELENOP SLC10A5 SLC17A4 SLC51B SLC9A2 SPINK2 TBX10 TSPAN1 UNC5C

Column: 5538575.f1.pdf-96-LGALS2
Genes (37): ADHFE1 ADTRP AKAP19 AMPD1 B3GALT5 BTNL3 CAPN13 CHP2 DCHS2 EDN3 GPR15LG GUCA2B HEPACAM2 HMGCS2 IL1R2 ISX MAMDC2 MCOLN3 MEP1A MT1H MT1M NR5A2 NXPE1 PADI2 PTGDR RETNLB SCARA5 SCGB2A1 SLC17A4 SLC26A2 SPINK5 SPON1 THRB TMIGD1 TSPAN7 USP2 VSTM2A
